Gene lists read by software from the paper's tables and supplementary files (Rummagene). Names were converted to human gene symbols, whatever the organism studied; row order is not kept.

Genes (48): AR ESR1 ESR2 ESRRA ESRRB ESRRG HNF4A HNF4G NR0B1 NR0B2 NR1D1 NR1D2 NR1H2 NR1H3 NR1H4 NR1I2 NR1I3 NR2C1 NR2C2 NR2E1 NR2E3 NR2F1 NR2F2 NR2F6 NR3C1 NR3C2 NR4A1 NR4A2 NR4A3 NR5A1 NR5A2 NR6A1 PGR PPARA PPARD PPARG RARA RARB RARG RORA RORB RORC RXRA RXRB RXRG THRA THRB VDR
Column: pone.0088880.s011.xls-Sheet1-Gene
Caption: million (RPKM) values for each gene from RNA-seq data across 5 ENCODE cell lines (**Table S3**)  The RPKM values of each nuclear receptor gene across 5 cell lines. (XLS)  Click here for additional data file

Genes (32): ESRRA ESRRB ESRRG HNF4A HNF4G NR0B1 NR0B2 NR1D1 NR1D2 NR1H2 NR1H3 NR1H4 NR1I2 NR1I3 NR2C1 NR2C2 NR2E1 NR2E3 NR2F1 NR2F2 NR2F6 NR3C1 NR3C2 NR4A1 NR4A2 NR4A3 NR5A1 NR5A2 NR6A1 PPARA PPARD PPARG
Column: pone.0088880.s012.xls-Sheet1-Gene
Caption: other random selected transcription factors. We randomly selected 48 genes out of around 900 (**Table S4**)  List of HMM states associated with specific functional elements of the genome. (XLS)  Click here for additional data file

Genes (786): AAGAB AASS ABCB5 ABCC4 ABCE1 ABCG5 ABCG8 ABHD17C ABRAXAS1 ABTB3 ACADSB ACKR3 ACKR5 ACSL1 ACSS3 ADAMTS9 ADCY7 ADGRV1 AGAP1 AGGF1 AGPAT2 AK4 AK7 AK8 AKIRIN1 AKTIP ALG6 ALKAL1 ANAPC10 ANGEL1 ANGPTL2 ANGPTL3 ANKRD37 ANTXR2 ANXA2 ANXA3 AOPEP AP3B1 AP4S1 AP5M1 ARB2A ARHGAP10 ARHGAP15 ARMC1 ARMH1 ARPP19 ARRDC3 ARSK ASB15 ASB18 ASB4 ASPM ATG4C ATOSA ATP11A ATP11C ATP5F1B ATP5MC1 ATP5MC3 ATP6V1G3 ATP8A2 ATP9B ATXN7 BAZ2A BCAS3 BCAT1 BCL2L10 BEST2 BET1 BMP2K BMP3 BNIP2 BORA BRD7 BRIP1 BTRC BUB3 C10orf120 C10orf67 C10orf88 C11orf58 C14orf39 C15orf61 C19orf12 C1orf53 C3orf49 C6orf52 CACHD1 CACNA1A CADPS CADPS2 CALCA CALCB CALCOCO1 CALCOCO2 CALCR CALML4 CALR CAMKMT CAMSAP1 CAMSAP2 CARD9 CASD1 CASP3 CBX3 CBX5 CCDC110 CCDC183 CCDC198 CCDC43 CCDC63 CCDC73 CCDC85C CCNA1 CCNC CCNE1 CCNH CCNK CDC50B CDCA7L CDK6 CDK8 CENPF CENPS CENPU CERKL CETN3 CFAP299 CFAP61 CFAP77 CFAP96 CFAP97 CGNL1 CHD9 CHIC1 CHIC2 CHM CHN1 CHRNA1 CHST15 CIROZ CIRSR CLDN10 CLDN11 CLYBL CNDP1 CNDP2 CNOT6L CNPY1 CNTLN COCH COL1A2 COMTD1 COPB1 COPZ1 COQ3 CPN2 CPVL CPXM2 CRB1 CRNKL1 CRY1 CSTF3 CUZD1 CXorf66 CYBRD1 CYLD CYP19A1 CYP26C1 CYP2R1 CYP4V2 CYP7A1 CYP7B1 DAND5 DCAF17 DCDC1 DCLK1 DDX31 DDX59 DENND1B DENND4A DEPDC7 DERA DFFA DHPS DHRS7 DIPK1B DIS3 DIS3L DLG5 DMBT1 DMXL2 DNAH11 DNAI7 DNAJB6 DNAJC19 DNAJC24 DNAJC6 DNASE2 DNLZ DOCK7 DPCD DPY19L3 DRC11 DYNC1I1 DYNC1I2 DZIP1 EDF1 EDNRA EFCAB11 EFCAB7 EGF EGFL7 EHBP1 EIF3M EIF4E3 EIF5A2 ELOVL2 ELOVL6 ELP4 ENPEP ENTR1 ERCC6L2 ERI3 ERICH2 ETAA1 ETFA EXOC5 EXOC6 F9 FAH FAM110B FAM120B FAM149A FAM204A FAM24A FAM24B FAM81B FANCC FANCL FARSA FARSB FAXC FBXL4 FBXO22 FBXW4 FBXW9 FECH FERD3L FGF14 FHL2 FHL3 FLT1 FLT3 FRAS1 FREM3 FTO FUS FXR1 G2E3 GAB1 GABRP GAD1 GADD45GIP1 GCDH GCNT2 GCOM1 GET3 GGACT GJA9 GK2 GLCE GLDN GLRX3 GLS2 GNB5 GNG11 GNGT1 GORASP2 GPAT3 GPATCH2 GPATCH2L GPD2 GPR12 GPR155 GPR160 GPR18 GPR183 GPR26 GPR27 GPR45 GPSM1 GRID2 GSDMD GTF2A2 GTF3A GTF3C4 GYPA GYPE HACD3 HAT1 HDAC9 HDHD2 HEATR3 HEATR5A HECTD1 HELQ HEPACAM2 HFM1 HHIP HHIPL1 HIBADH HIF1AN HIPK3 HNRNPA1 HOOK2 HPSE HS2ST1 HSD17B6 HSD3B7 HSPA8 HTATIP2 HTR3A HTR3B HTR5A HTRA1 HVCN1 ICE2 IER2 IER3IP1 IGF1 IMMP1L INPP5E INSC INSIG1 INSIG2 INTS14 IQCH IQUB IRAG2 ITGA4 ITGA6 ITGB3BP ITGB8 ITGBL1 ITPRID1 ITPRID2 JAK1 JHY KAT8 KATNAL2 KAZALD1 KCNB2 KCNH7 KCNIP1 KCNK13 KCNK2 KCNMA1 KCNT1 KCTD3 KDR KIAA0825 KIAA1549L KIF11 KIF14 KIF1B KIF23 KIT KIZ KTN1 LACTB2 LCN10 LCN15 LCN8 LCTL LEO1 LIMCH1 LIN7A LMBR1 LMOD2 LNPK LNX2 LPCAT2 LRBA LRIT3 LRMDA LRP12 LRP2BP LRPPRC LRRC15 LRRC31 LRRC34 LRRC74A LRRC9 LRRIQ4 LSM6 LYSMD2 LYSMD3 LZTS2 MAK MAMDC4 MAN2B1 MAP2K1 MAP2K5 MAP3K20 MAPK6 MAPKAP1 MARCHF7 MASP2 MAST1 MBIP MBLAC2 MCF2 MCF2L MCHR2 MCTP1 MDFI MDFIC MEGF11 MEGF6 MEIOC MEIS2 MELK METAP1D METTL8 MGMT MGST1 MIP MIPOL1 MKKS MMAA MMP2 MNAT1 MPPED2 MROH6 MRPL1 MRPL43 MRPS18C MRPS9 MTERF2 MTFR1 MTIF3 MTX2 MVB12B MYCBP MYL2 MYO1A MYO3B MYO5A MYO5C MZT1 NAA11 NAA20 NAA30 NAB2 NACA NACC1 NACC2 NALCN NAPRT NAV2 NBEA NDUFA5 NDUFB8 NEK7 NEMP1 NKD1 NNT NOD2 NOM1 NRG4 NSMAF NUCB2 NUP37 OBI1 OLA1 OPA1 ORAI3 OTUD4 PAH PAK1IP1 PAN3 PAPOLA PAPOLG PAQR3 PAQR5 PARP8 PARPBP PAX2 PAXIP1 PCCA PCMTD1 PCNX4 PDE1A PDE3B PDE7A PDE8B PDGFRA PDK1 PDK4 PDLIM3 PDZD7 PELI2 PEX14 PEX2 PGD PGM1 PHC3 PHPT1 PIBF1 PIK3C2A PKIA PLEKHA1 PLEKHA7 PLEKHF1 PMCH PMPCA PNISR POLL POLR1D POLR3B POLR3G PON1 PON2 PON3 POP4 PPFIA2 PPM1A PPM1B PPM1D PPP1CC PPP1R1C PPP1R3A PPP1R9A PPTC7 PRAC1 PRDX2 PREPL PRIM1 PRIMPOL PRKCH PRKCI PRKD1 PRKG2 PRMT3 PRMT9 PROK2 PRRG4 PRSS36 PRSS53 PRSS8 PSD4 PSMA1 PSMD14 PSMD6 PSTK PTGES3 PTGR3 PTPN14 PTPRC PTPRN2 PTPRQ PTPRZ1 QSER1 QSOX2 QTMAN RAB11A RAB11FIP2 RABL6 RAD23A RALGAPA2 RALGPS1 RANBP17 RAPGEF4 RAPGEF5 RASA1 RASGEF1B RASL11A RAVER2 RB1CC1 RBL2 RBM33 RBM48 RBMS2 RCN1 RDH16 RERGL RHBDL2 RHPN1 RIC8B RNASEH2A RNF133 RNF145 RNF220 RNF32 RNF6 ROR1 RPGRIP1L RPL21 RPL22L1 RPL4 RPLP1 RPS13 RPS3A RPS6KC1 RRAGC RRAS2 RSRC1 RTBDN RTN1 SAMD7 SAMD8 SAMD9 SAMD9L SAMSN1 SCAPER SCD SCFD1 SCG3 SCRN3 SDCBP SDR9C7 SEC16A SEC31B SEC62 SELENOF SEM1 SEMA4G SETD1A SETD3 SGCE SGPP2 SH2B2 SH3D19 SH3GL2 SHISA2 SHTN1 SKAP1 SKAP2 SKIC3 SKIDA1 SKOR2 SLC10A7 SLC13A1 SLC15A5 SLC24A1 SLC25A12 SLC25A13 SLC25A21 SLC25A4 SLC2A2 SLC35F4 SLC38A6 SLC3A1 SLC4A10 SLC6A2 SLC6A5 SLC7A14 SLF1 SLF2 SLX4IP SMARCA5 SMARCAD1 SMIM21 SMUG1 SMYD2 SNAPC5 SNTN SNX10 SNX20 SNX25 SOHLH2 SORBS2 SOX2 SPACA7 SPACA9 SPART SPATA17 SPRYD4 SRBD1 SRD5A3 SSTR1 ST8SIA3 STRN3 STX10 STX1B STX4 SYCE2 SYCP2L SYNPR TAC3 TANC1 TARDBP TAS2R16 TAX1BP1 TBC1D5 TBCA TCP11L1 TCTN1 TDP1 TENT4B TFPI2 TGFBRAP1 THOC7 TIPE3 TIPIN TLK1 TLR3 TM2D1 TM9SF2 TMEM14B TMEM14C TMEM161B TMEM165 TMEM184C TMEM260 TMEM263 TMEM266 TMEM53 TMOD2 TMOD3 TMPRSS5 TMTC4 TNIK TNPO2 TRAM1 TRIM72 TRIQK TRIR TRMT1 TRMT5 TRPA1 TSC1 TSLIG2 TTC14 TTC29 TTC6 TTLL6 TUBGCP3 TWNK UACA UBAC1 UBAC2 UBE2E3 UBE2U UBE2Z UBE3C UBE4B UBXN2B UFSP2 URAD URI1 USH2A USP1 USP12 USP28 USP38 USP45 UTP11 VASH1 VDAC2 VKORC1 VPS41 VPS50 VRK1 VRK2 VTI1A WASF3 WASL WDPCP WDR41 WDR83 WDR83OS WDSUB1 WIPF1 WNT8B XRN2 YTHDF3 ZBED3 ZC2HC1A ZC3H18 ZC3H3 ZCCHC7 ZNF407 ZW10 ZWILCH
Column: pone.0088880.s012.xls-Sheet2-TF_Ensemble_ID

Paper: PMC3923872
